Paper: PMC7384621
Source: Rummagene, which extracts columns of genes from supplementary tables. Genes are given as human symbols even where the study used another organism, and not in the table's order.

Column: pone.0236403.s006.xlsx-Fig_2-Fig_2A
Caption: Minimal data set in this study.(XLSX)  Click here for additional data file
Genes (51): TECPR2, SCOC, LAMTOR1, AKT1, ATG7, SNX5, CLEC16A, OPTN, TCIRG1, MFN1, ATG5, CASP3, SIRT1, ATP6V0C, PDK4, VPS26A, IRS2, AMBRA1, PLEKHM1, ATP6V1E1, MFN2, IGF2, BAIAP2, RNF185, NRBF2, LAMTOR3, PARK7, SUPT5H, ATG3, CAPN1, PHF23, ATP6V1C1, SH2B2, ATP6V1H, CTSD, MAPK8, PRKAA1, PIK3R4, ATP6V1A, ATG13, WIPI1, TRIM13, MTOR, PRKCZ, PINK1, PRKAB2, ADRB2, VPS13A, MTMR3, TMEM59, EIF4EBP1

Column: pone.0236403.s006.xlsx-Fig_2-Fig_2B
Caption: Minimal data set in this study.(XLSX)  Click here for additional data file
Genes (10): ADRB2, VPS26A, ATG13, CLEC16A, ATG5, KDM3B, AMBRA1, OPTN, ATG7, LAMTOR3

Column: pone.0236403.s006.xlsx-Fig_3-Fig_3B
Caption: Minimal data set in this study.(XLSX)  Click here for additional data file
Genes (8): ATG13, ATG7, CLEC16A, ATG5, ADRB2, OPTN, VPS26A, AMBRA1
